Paper: PMC12588547
Source: Rummagene, which extracts columns of genes from supplementary tables. Genes are given as human symbols even where the study used another organism, and not in the table's order.

Column: IJC-158-120.nxml-TABLE_1-Unnamed_1
Genes (10): SCUBE1, PREX2, DMXL2, NRDE2, PCLO, FBXL7, MDN1, SPEN, MYT1L, FBXW7

Column: IJC-158-120.nxml-TABLE_2-Unnamed_1
Genes (10): MTCL1, VCAN, MDN1, NACC2, SPEG, SHROOM2, GLI2, CACNA1H, MPDZ, GRIN2A

Column: IJC-158-120-s001.pdf-7-MUC5AC
Genes (9): FBN1, PRAMEF15, CSMD1, ZNF84, MKI67, APC, ARMC5, COL5A1, IGFN1
